Paper: PMC5995033
Gene lists read by software from the paper's tables and supplementary files (Rummagene). Names were converted to human gene symbols, whatever the organism studied; row order is not kept.

Column: etm-16-01-0328.nxml--Genes
Caption: expression of target genes and the primers used in this study is shown in **Table I**  The primer sequences for the amplification of target genesPSMD7PSMC1PSMA2PSMB1GAPDH
Genes (5): GAPDH PSMA2 PSMB1 PSMC1 PSMD7
